Paper: PMC7260589
Gene lists read by software from the paper's tables and supplementary files (Rummagene). Names were converted to human gene symbols, whatever the organism studied; row order is not kept.

Column: mmc1.xlsx-Sheet1-Gene
Caption: Multimedia component 1
Genes (8): ARID1A DPH3 EGFR NF1 PIK3CA ROS1 STK11 TSC2
